Paper: PMC13537042
Source: Rummagene, which extracts columns of genes from supplementary tables. Genes are given as human symbols even where the study used another organism, and not in the table's order.

Column: SC-OLF-D6SC02530G-s001.pdf-4-Atom_3; SC-017-D6SC02530G-s001.pdf-4-Atom_3
Genes (8): C6, C7, C5, C9, C4A, C12orf57, C2, C3

Column: SC-OLF-D6SC02530G-s001.pdf-5-Atom_3; SC-017-D6SC02530G-s001.pdf-5-Atom_3
Genes (6): C12orf57, C6, C9, C4A, C3, C7

Column: SC-OLF-D6SC02530G-s001.pdf-6-Atom_3; SC-017-D6SC02530G-s001.pdf-6-Atom_3
Genes (8): C3, C2, C12orf57, C6, C7, C5, C9, POLR3F

Column: SC-OLF-D6SC02530G-s001.pdf-11-Atom_2; SC-017-D6SC02530G-s001.pdf-11-Atom_2
Genes (5): C2, C3, C9, C12orf57, C6

Column: SC-OLF-D6SC02530G-s001.pdf-11-Atom_3; SC-017-D6SC02530G-s001.pdf-11-Atom_3
Genes (6): NUCLEOLIN, C9, C7, C4A, C2, C3

Column: SC-OLF-D6SC02530G-s001.pdf-12-Atom_2; SC-017-D6SC02530G-s001.pdf-12-Atom_2
Genes (5): C3, C6, C9, C4A, C5

Column: SC-OLF-D6SC02530G-s001.pdf-12-Atom_3; SC-017-D6SC02530G-s001.pdf-12-Atom_3
Genes (7): C3, NUCLEOLIN, C7, C12orf57, CD82, C2, C9

Column: SC-OLF-D6SC02530G-s001.pdf-13-Atom_2; SC-017-D6SC02530G-s001.pdf-13-Atom_2
Genes (6): C4A, C6, C9, C12orf57, C2, C3

Column: SC-OLF-D6SC02530G-s001.pdf-13-Atom_3; SC-017-D6SC02530G-s001.pdf-13-Atom_3
Genes (6): C3, C7, C5, C9, C12orf57, MIEN1

Column: SC-OLF-D6SC02530G-s001.pdf-18-Atom_3; SC-017-D6SC02530G-s001.pdf-18-Atom_3
Genes (7): C12orf57, C2, C7, C6, CKLF, C3, C5

Column: SC-OLF-D6SC02530G-s001.pdf-19-Atom_3; SC-OLF-D6SC02530G-s001.pdf-20-Atom_3; SC-017-D6SC02530G-s001.pdf-19-Atom_3; SC-017-D6SC02530G-s001.pdf-20-Atom_3
Genes (6): C3, C7, C5, POLR3F, C12orf57, C6

Column: SC-OLF-D6SC02530G-s001.pdf-25-Atom_2; SC-017-D6SC02530G-s001.pdf-25-Atom_2
Genes (6): C5, C9, C12orf57, C2, C7, C3

Column: SC-OLF-D6SC02530G-s001.pdf-27-Atom_2; SC-017-D6SC02530G-s001.pdf-27-Atom_2
Genes (5): C7, C6, C4A, C3, C2

Column: SC-OLF-D6SC02530G-s001.pdf-27-Atom_3; SC-017-D6SC02530G-s001.pdf-27-Atom_3
Genes (8): C9, C4A, SUPT20H, C12orf57, C5, C2, C7, C3

Column: SC-OLF-D6SC02530G-s001.pdf-34-Atom_2; SC-017-D6SC02530G-s001.pdf-34-Atom_2
Genes (9): C3, C12orf57, C2, C5, C6, C7, PLAC8, SUPT20H, C4A
